Paper: PMC10684814
Gene lists read by software from the paper's tables and supplementary files (Rummagene). Names were converted to human gene symbols, whatever the organism studied; row order is not kept.

Column: main.nxml--Antibody
Caption: Calculated F:P ratio as detailed in **Table 3**  Example determination of antigen molecules per cell from MFI and F:P ratioGPC2B7H3GD2ALKNCAML1CAM
Genes (5): CD276, PTPRC, GPC2, ALK, ANPEP

Column: main.nxml--Antigen
Caption: Calculated F:P ratio as detailed in **Table 3**  Example determination of antigen molecules per cell from MFI and F:P ratioGPC2B7H3GD2ALKNCAML1CAM
Genes (5): GPC2, ALK, L1CAM, CD276, NCAM1
